Paper: PMC4096632
Source: Rummagene, which extracts columns of genes from supplementary tables. Genes are given as human symbols even where the study used another organism, and not in the table's order.

Column: v1.xml-Table_1-Target
Genes (10): ALCAM ANPEP CD14 CD34 CD44 ITGB1 NT5E PECAM1 PTPRC THY1
